Source: Rummagene, which extracts columns of genes from supplementary tables. Genes are given as human symbols even where the study used another organism, and not in the table's order.

Genes (5): THEM6, PSCA, LYNX1, LY6K, MUC1
Column: main.nxml--Gene
Caption: diffuse GC (p = 2.40 × 10−10) with an upregulated MUC1-expression in corpus mucosa (**Table 2**)  Transcriptome-wide significant GC-associationsMUC1PSCALY6KTHEM6LYNX1

Genes (11): ATM, UNC5CL, PSCA, NSUN3, TTC33, CUX2, MUC1, ANKRD50, ZBTB20, ABO, LRFN2
Column: mmc1.docx-0-GC_GWAS_in_the_East_Asian_population_5
Caption: Supplementary Figs. S1–S13 and Tables S1–S16

Genes (10): TTC33, LRFN2, PSCA, CUX2, NSUN3, ANKRD50, ABO, ZBTB20, MUC1, UNC5CL
Column: mmc1.docx-1-Implicated_gene_s; mmc1.docx-9-Implicated_gene_s
Caption: Supplementary Figs. S1–S13 and Tables S1–S16

Paper: PMC10212786
